Source: Rummagene, which extracts columns of genes from supplementary tables. Genes are given as human symbols even where the study used another organism, and not in the table's order.

Genes (12): FOXP3, CD80, ITGB2, PDCD1, PDCD1LG2, CD274, BTLA, ITGAL, CTLA4, KLRK1, TNFSF10, CD86
Column: 13046_2024_3247_MOESM3_ESM.xlsx-Figure_4F-Unnamed_0

Genes (7): KIR3DL2, KIR2DS4, KIR3DL1, KIR2DL3, KIR2DL1, KIR2DL4, KIR3DL3
Column: 13046_2024_3247_MOESM3_ESM.xlsx-Figure_S1B-Unnamed_0

Paper: PMC11773727
